Source: Rummagene, which extracts columns of genes from supplementary tables. Genes are given as human symbols even where the study used another organism, and not in the table's order.

Genes (6): MCM7 RBM33 RFC5 SF3B2 SNRPA TRIB3
Column: 41467_2022_35643_MOESM5_ESM.xlsx-Fig_3h-Fig_3h

Genes (1462): AASDHPPT AATF ABCD3 ABHD10 ABT1 ACACA ACADSB ACAP2 ACIN1 ACLY ACP1 ACTA2 ACTB ACTR10 ACTR1A ADAR ADD1 ADPRS AFG2A AFG2B AFTPH AGO1 AGO2 AGO3 AHCY AHNAK AIFM1 AIFM3 AIMP1 AIP AK2 AK6 AKAP11 AKAP12 AKAP17A AKAP8 AKAP8L AKR7A2 ALDH18A1 ALDOA ALG13 ALKBH5 ALMS1 ALOX12B ALYREF ANAPC1 ANK3 ANKFY1 ANKHD1 ANKRD17 ANKRD28 ANXA2 AP3B1 AP3B2 APBB1 APOBEC3C APOBEC3F APPBP2 AQR ARF1 ARHGAP21 ARHGAP32 ARMC8 ASCC2 ASCC3 ASPM ATAD3A ATP10A ATP1A1 ATP2A1 ATP2A2 ATP2B3 ATP5F1A ATP5F1B ATP5F1C ATP5F1D ATP5PD ATP5PO ATRX ATXN2 ATXN2L AURKAIP1 AZGP1 BAG2 BBX BCAS2 BCCIP BCL2L2 BCLAF1 BDH1 BIRC6 BKGD BLM BLMH BLVRA BMS1 BNC2 BOP1 BPTF BRCA2 BRIX1 BUD13 BUD31 BYSL C19orf47 C1QBP C1orf35 C8orf33 CA3 CAAP1 CACNA1A CACTIN CAD CADPS CADPS2 CAMSAP3 CAND1 CANX CAP1 CAP2 CAPN7 CAPRIN1 CAPRIN2 CAPZA1 CAPZA2 CAPZB CASC3 CASD1 CAT CATSPERQ CBR1 CBX1 CBX3 CCAR1 CCAR2 CCDC12 CCDC137 CCDC59 CCDC88A CCDC88C CCDC89 CCDC9 CCNT1 CCNT2 CCPG1 CCT2 CCT3 CCT4 CCT5 CCT6A CCT6B CCT7 CCT8 CDC37 CDC40 CDC5L CDIPT CDK9 CDSN CEBPZ CENPH CEP104 CEP164 CEP170 CEP290 CEP350 CEP43 CEP44 CEPT1 CFAP20 CFL1 CHCHD2 CHCHD3 CHCHD4 CHD1 CHD2 CHD3 CHD4 CHERP CHLSN CHRNB1 CHTOP CIRBP CIT CKAP4 CKAP5 CLASP1 CLASP2 CLIP1 CLK3 CLK4 CLNS1A CLPP CLPX CLTA CLTC CMBL CNOT1 CNOT10 CNOT12 CNOT3 CNOT7 CNOT8 CNOT9 COL27A1 COMT COPA COPB1 COPB2 COPE COPRS CPA4 CPD CPSF1 CPSF2 CPSF3 CPSF4 CPVL CRNKL1 CRYBG3 CSDE1 CSE1L CSNK2A1 CSNK2A2 CSNK2B CSTF3 CUL1 CUL2 CUL3 CUL4A CUL7 CUL9 CWC15 CWC22 CWC27 DAP3 DARS1 DCAF1 DCAF16 DCAF5 DCTN1 DCTN2 DCTN3 DCTN4 DCTN6 DDA1 DDB1 DDO DDX1 DDX10 DDX17 DDX18 DDX20 DDX21 DDX23 DDX24 DDX27 DDX28 DDX31 DDX39A DDX39B DDX3X DDX3Y DDX41 DDX42 DDX5 DDX50 DDX54 DDX55 DDX6 DENR DHCR24 DHCR7 DHPS DHRS7B DHX15 DHX16 DHX30 DHX36 DHX37 DHX38 DHX57 DHX8 DHX9 DICER1 DIMT1 DKC1 DLAT DMBT1 DMXL2 DNAJA1 DNAJA2 DNAJA3 DNAJC13 DNAJC8 DNAJC9 DNLZ DOCK7 DPM1 DROSHA DSTN DUSP3 DUT DYNC1H1 DYNC1I2 E2F6 E2F7 EBNA1BP2 ECHS1 ECPAS EDC4 EEF1A1 EEF1B2 EEF1D EEF1E1 EEF1G EEF2 EFCAB7 EFTUD2 EGLN1 EIF2AK3 EIF3A EIF3B EIF3C EIF3D EIF3E EIF3F EIF3G EIF3H EIF3I EIF3K EIF3L EIF3M EIF4A1 EIF4A2 EIF4A3 EIF4B EIF4G1 EIF4G3 EIF6 ELAC2 ELAVL1 ELAVL2 ELOB ELOC ELP1 EMD ENO1 EPB41 EPB41L3 EPB41L5 EPPK1 EPRS1 ERAL1 ERH ERLIN1 ERLIN2 ESF1 ESS2 ETFA EWSR1 EXOSC1 EXOSC10 EXOSC2 EXOSC3 EXOSC4 EXOSC5 EXOSC6 EXOSC7 EXOSC8 EXOSC9 FABP5 FAM120A FAM135A FAR1 FARP1 FARP2 FASN FASTKD2 FAT1 FAU FBL FBXO3 FEM1A FEM1C FIP1L1 FLNA FLNB FLNC FLYWCH2 FMR1 FNTA FOXRED1 FOXRED2 FREM2 FRG1 FRMD4B FRMPD1 FRYL FTO FTSJ3 FUS FXR1 FXR2 FYTTD1 GADD45GIP1 GAPDH GAPVD1 GAR1 GART GATAD2B GCC2 GCLM GCN1 GDI1 GDI2 GEMIN4 GEMIN5 GGCT GID4 GID8 GIGYF2 GLUD1 GLYR1 GNB1L GNL2 GNL3 GOLGA3 GOLGA4 GOLGB1 GPATCH1 GPATCH4 GPATCH8 GPC2 GPHN GPX1 GPX4 GRSF1 GRWD1 GSTM1 GSTM2 GSTM3 GSTP1 GTF2I GTF2IRD2B GTF3C1 GTF3C2 GTF3C3 GTF3C4 GTPBP1 GTPBP10 GTPBP4 GYS1 GZF1 H1-1 H1-10 H1-2 H1-3 H2AC1 H2AC4 H2BC1 H2BC3 H3-4 H4C1 HACD3 HADHA HAL HAT1 HAX1 HCFC1 HDAC1 HDLBP HDX HEATR5B HECTD1 HELZ HELZ2 HERC4 HNRNPA0 HNRNPA1 HNRNPA1L2 HNRNPA2B1 HNRNPA3 HNRNPAB HNRNPC HNRNPCL3 HNRNPD HNRNPDL HNRNPF HNRNPH1 HNRNPH2 HNRNPH3 HNRNPK HNRNPL HNRNPM HNRNPR HNRNPU HNRNPUL1 HNRNPUL2 HOOK3 HP1BP3 HPRT1 HSD17B10 HSD17B12 HSP90AA1 HSP90AB1 HSP90B1 HSPA1A HSPA1L HSPA2 HSPA4 HSPA4L HSPA5 HSPA8 HSPA9 HSPB1 HSPBP1 HSPD1 HSPH1 HTATSF1 HTT HUWE1 IARS1 IBA57 IGF2BP1 IGF2BP2 IGF2BP3 IK IL17RE ILF2 ILF3 IMMT IMPDH2 INCENP IPO5 IPO7 IPO8 IPPK IQCE IRS4 ISG15 ISG20L2 ISY1 ITCH ITPA IVNS1ABP JAK1 JPH1 KCTD12 KCTD17 KCTD2 KCTD5 KDM1A KDM3B KEAP1 KHDRBS1 KHSRP KIAA1549L KIF11 KIF1A KIF1B KIF1C KIF5A KIF5B KLHL17 KNL1 KPLCE KPNA1 KPNA2 KPNA3 KPNA4 KPNA5 KPNA6 KPNB1 KRI1 KRR1 KTN1 L3MBTL2 LANCL1 LARP1 LARP1B LARP4 LARP4B LARP7 LARS1 LAS1L LBR LDHA LDHB LIN28B LRP1 LRP2 LRPPRC LRRFIP1 LSM10 LSM11 LSM12 LSM14A LSM3 LSM4 LSM8 LTBP1 LTBP4 LTV1 LYAR LYZ MACF1 MAD2L1 MADD MAEA MAGED1 MAGED2 MAGOHB MALSU1 MAP1A MAP1B MAP1S MAP3K7 MAP4 MAP7 MAP7D1 MAPK6 MAT2A MATR3 MAX MBD3 MCAT MCM3 MCM4 MCM6 MCM7 MDH1B MDM2 MDN1 MELK MEPCE METTL17 MFAP1 MGA MGST3 MIA3 MKRN1 MKRN2 MLF2 MLH3 MOB1B MOB2 MOV10 MPHOSPH10 MRM3 MROH2B MRPL1 MRPL10 MRPL11 MRPL12 MRPL13 MRPL14 MRPL15 MRPL18 MRPL19 MRPL2 MRPL20 MRPL21 MRPL22 MRPL23 MRPL24 MRPL27 MRPL28 MRPL3 MRPL32 MRPL37 MRPL38 MRPL39 MRPL4 MRPL40 MRPL41 MRPL42 MRPL43 MRPL44 MRPL45 MRPL46 MRPL47 MRPL48 MRPL49 MRPL50 MRPL51 MRPL53 MRPL54 MRPL55 MRPL58 MRPL9 MRPS10 MRPS11 MRPS14 MRPS15 MRPS16 MRPS17 MRPS18A MRPS18B MRPS2 MRPS21 MRPS22 MRPS23 MRPS24 MRPS25 MRPS26 MRPS27 MRPS28 MRPS30 MRPS31 MRPS33 MRPS34 MRPS35 MRPS5 MRPS6 MRPS7 MRPS9 MRTO4 MSH6 MSI2 MT-ATP6 MT-CO2 MTA1 MTA2 MTERF3 MTHFD1L MTHFD2 MTREX MUC16 MUCL3 MYBBP1A MYCBP MYCBP2 MYH10 MYH11 MYH13 MYH9 MYL6 MYL6B MYO5B NACA NAP1L1 NASP NAT10 NBAS NBPF1 NCAPG NCBP1 NCBP2 NCBP3 NCCRP1 NCOR1 NDUFB2 NDUFS3 NDUFS7 NEDD8 NEFM NF1 NFX1 NGRN NHP2 NIFK NIP7 NIPBL NISCH NKIRAS2 NKRF NKTR NME1 NOA1 NOC2L NOC3L NOC4L NOM1 NOP14 NOP16 NOP2 NOP56 NOSIP NOTCH2 NPEPPS NPHS2 NPM1 NSA2 NSUN2 NTPCR NUCLEOLIN NUDT13 NUFIP2 NUP205 NUP214 NUP42 NUP93 NVL OAT OBI1 OCIAD1 ODR4 OGA OGDH OGT OS9 OSGEP OTUD4 P4HA1 PABPC1 PABPC4 PABPC4L PABPN1 PAIP1 PAK1IP1 PALB2 PAN2 PAN3 PAQR9 PARK7 PARN PARP1 PCBP1 PCBP2 PCMT1 PCNA PCNP PCSK6 PDCD11 PDE4DIP PDGFA PDHA1 PDHB PELP1 PES1 PFDN1 PFDN2 PFDN4 PFDN5 PFKFB3 PFN2 PGAM5 PGRMC1 PHAX PHB1 PHB2 PHF10 PHGDH PHRF1 PI4KA PIGG PIP PKM PKP2 PLEC PLRG1 PNMA2 PNN POF1B POLD1 POLDIP2 POLDIP3 POLE POLR2A POLR2B POLR2E POLR2G POLRMT POP1 POP4 PPA1 PPAN PPIA PPIE PPIG PPIH PPIL1 PPIL3 PPIL4 PPM1A PPM1B PPP1CA PPP2CA PPP2R1A PPP2R2A PPP6C PPP6R1 PPP6R2 PPP6R3 PQBP1 PRB1 PRDM16 PRDX1 PRDX2 PRDX3 PRDX4 PRDX5 PRDX6 PRH1 PRKACA PRKACB PRKAR1A PRKCH PRKDC PRKRA PRMT1 PRMT5 PROSER1 PRP4K PRPF19 PRPF3 PRPF31 PRPF38A PRPF4 PRPF40A PRPF6 PRPF8 PRPS1 PRRC2A PRRC2B PRRC2C PRSS1 PRSS3 PSMA4 PSMB1 PSMB3 PSMC1 PSMC2 PSMC3 PSMC4 PSMC6 PSMD1 PSMD10 PSMD11 PSMD14 PSMD2 PSMD3 PSMD8 PSME3 PSPC1 PTBP1 PTCD1 PTCD3 PTS PUM1 PURA PURB PWP1 PWP2 PYGM PYM1 RACK1 RADIL RAE1 RALGAPA2 RALY RAN RANBP1 RANBP10 RANBP2 RANBP9 RANGAP1 RARS1 RASSF5 RB1CC1 RBBP4 RBBP6 RBBP7 RBM10 RBM14 RBM15 RBM17 RBM19 RBM22 RBM25 RBM28 RBM34 RBM39 RBM4 RBM45 RBM5 RBM6 RBM7 RBM8A RBMS1 RBMX RCC1L RCC2 RCL1 RCN2 RECQL5 RER1 RFC1 RFC5 RFLNB RFX4 RGPD5 RIC1 RIC8B RICTOR RIF1 RIOK1 RMDN2 RNASEH2A RNF2 RNF40 RNGTT RNH1 RNPS1 ROCK1 RPAIN RPF2 RPL10 RPL10A RPL10L RPL11 RPL12 RPL13 RPL13A RPL14 RPL15 RPL17 RPL18 RPL18A RPL19 RPL21 RPL22 RPL23 RPL23A RPL24 RPL26 RPL26L1 RPL27 RPL27A RPL28 RPL29 RPL3 RPL30 RPL31 RPL32 RPL34 RPL35 RPL35A RPL36 RPL37A RPL3L RPL4 RPL5 RPL6 RPL7 RPL7A RPL7L1 RPL8 RPL9 RPLP0 RPLP1 RPLP2 RPN1 RPN2 RPP30 RPP38 RPP40 RPS10 RPS11 RPS12 RPS13 RPS14 RPS15 RPS15A RPS16 RPS17 RPS18 RPS19 RPS2 RPS20 RPS23 RPS24 RPS25 RPS26 RPS29 RPS3 RPS3A RPS4X RPS5 RPS6 RPS7 RPS8 RPS9 RPSA RPUSD3 RRBP1 RRP12 RRP1B RRP8 RRS1 RSBN1 RSBN1L RSL1D1 RSL24D1 RTCB RTRAF RUVBL1 RUVBL2 SACK1G SACK1H SAFB SAFB2 SAP18 SARNP SART1 SART3 SAT2 SBSN SCO2 SCRIB SCYL2 SDAD1 SDHA SDHB SEC13 SEC16A SEC61A1 SEC63 SECISBP2L SEL1L SEMA3D SERBP1 SETD1A SETD2 SETSIP SF3A1 SF3A2 SF3A3 SF3B1 SF3B2 SF3B3 SF3B4 SF3B6 SFPQ SFXN2 SFXN4 SHROOM3 SIRT1 SKA1 SKIC3 SKIC8 SKP1 SLAIN2 SLC16A1 SLC16A4 SLC25A1 SLC25A11 SLC25A12 SLC25A13 SLC25A22 SLC25A3 SLC25A4 SLC25A5 SLC25A6 SLC33A1 SLC3A2 SLC4A1AP SLIT2 SLITRK5 SLU7 SLX9 SMARCA2 SMARCC1 SMC2 SMC4 SMG5 SMG6 SMG7 SMN1 SMU1 SNAP29 SNRNP200 SNRNP40 SNRNP70 SNRPA SNRPA1 SNRPB SNRPB2 SNRPC SNRPD1 SNRPD2 SNRPD3 SNRPE SNU13 SNW1 SON SPAG9 SPATA31C2 SPIN1 SPIN2A SPIN3 SPINDOC SPNS1 SPOP SPRY2 SPTA1 SPTAN1 SPTB SPTBN1 SPTBN2 SRBD1 SRP68 SRP72 SRPK1 SRPK2 SRRM1 SRRM2 SRRT SRSF1 SRSF10 SRSF2 SRSF3 SRSF4 SRSF5 SRSF6 SRSF7 SRSF9 SSB SSBP1 SSR1 SSR3 SSR4 SSRP1 STAU1 STAU2 STEEP1 STK38 STK38L STOML2 STRAP STRN SUB1 SUGP2 SUMO2 SUN2 SUPT16H SUPT5H SUPT6H SURF4 SURF6 SYBU SYCP1 SYF2 SYMPK SYNCRIP SYNJ1 SYNRG TAB1 TAB2 TAB3 TACC3 TAF1C TAF4 TARDBP TASOR2 TBC1D4 TBCB TBL3 TBR1 TCERG1 TCOF1 TCP1 TDRD3 TECR TEFM TEKT2 TERF1 TES TET2 TEX10 TFAM TFAP2D TFB1M TFG TFIP11 THAP12 THOC1 THOC2 THOC3 THOC5 THOC6 THOC7 THRAP3 TIAM1 TIMM23B TIMM50 TKT TLE1 TLE3 TLN1 TMED9 TMEM109 TMEM165 TMEM263 TMEM33 TMEM43 TMEM80 TMPO TNKS TNRC6A TNRC6B TOP1 TOP1MT TOP3A TOP3B TP53 TP53BP1 TPP2 TPR TRA2A TRA2B TRAPPC4 TRIM27 TRIM28 TRIM33 TRIM56 TRIP12 TRMT112 TRMT1L TRPC4AP TRUB2 TSEN15 TSEN34 TSLIG3A TSN TSR1 TTC23 TTC7B TUBA1A TUBA1B TUBA1C TUBAL3 TUBB TUBB1 TUBB2A TUBB2B TUBB3 TUBB4A TUBB4B TUBB6 TUBGCP6 TUFM TUSC1 TUT7 TXN TXNDC16 U2AF2 U2SURP UBA1 UBA52 UBAP2L UBE2O UBR4 UBR5 UCHL5 UNC45A UPF1 UPF2 UPF3B URB1 UROC1 USP10 USP11 USP15 USP16 USP34 USP42 USP47 USP7 USP9X USP9Y UTP14A UTRN VAPA VARS1 VBP1 VCP VDAC1 VDAC2 VIRMA VPS13B VPS16 VPS36 VPS72 VWA8 WARS1 WBP11 WDR12 WDR17 WDR18 WDR26 WDR33 WDR36 WDR5 WDR6 WDR62 WDR77 WDR81 WDR82 WDR87 WIZ WNK1 WSCD1 WTAP WWP2 XAB2 XRCC5 XRCC6 XRN1 XRN2 YARS2 YBX1 YBX3 YPEL5 YTHDC1 YTHDC2 YTHDF2 YWHAB YWHAE YWHAG YWHAH YWHAQ YWHAZ ZBTB11 ZBTB24 ZBTB39 ZC3H11A ZC3H13 ZC3H14 ZC3H18 ZC3H3 ZC3H4 ZC3H8 ZC3HAV1 ZCCHC10 ZCCHC17 ZCCHC24 ZCCHC3 ZCCHC8 ZCCHC9 ZCRB1 ZDBF2 ZFC3H1 ZFR ZNF140 ZNF318 ZNF326 ZNF335 ZNF346 ZNF423 ZNF521 ZNF574 ZNF629 ZNF668 ZNF768 ZNF777 ZRANB2 ZSCAN5B ZWINT ZYX ZZEF1
Column: 41467_2022_35643_MOESM3_ESM.xlsx-ALKBH5_FTO_IP_MS_analysis-Gene_Symbol
Caption: m6A demethylases (FTO and ALKBH5) have been reported to be involved in pre-mRNA splicing regulation**1**  Supplementary Data 1

Paper: PMC9780246
